Source: Rummagene, which extracts columns of genes from supplementary tables. Genes are given as human symbols even where the study used another organism, and not in the table's order.

Genes (17): AAMP, ABCA4, ABHD12, ABR, ACTA1, ADCY1, ADRA2A, AGRN, AKT1, ARFIP2, ARHGAP1, CALM1, F2, GNA11, GNAI1, GNAQ, PRKACA
Column: pone.0260222.s004.xlsx-genesets_platelet_activating-Genes_in_geneset
Caption: together with GO terms. For evaluation of activating and inhibiting pathways in platelets [23] (**S1 Table**)  Results from Gene Set Enrichment Analysis for pre-defined gene sets related to platelet activation and platelet inhibition.Results from Gene Set Enrichment Analysis for 29 gene sets retrieved from Molecular Signature Database related to platelet activation or platelet inhibition, according to [23], for possible enrichment in platelets from patients with sepsis.(XLSX)  Click here for additional data file

Genes (22): ABHD6, ACKR3, ACTN1, ADCY2, ADRA1A, ADRA2B, AP2A1, APBB1IP, ARHGAP4, ARHGEF1, BSG, CALM1, CALM2, CDK5, EPHA4, F2R, GNA11, GNA14, GNAI2, NFKB1, PIK3CA, PRKACB
Column: pone.0260222.s004.xlsx-genesets_platelet_activating-Unnamed_9

Genes (22): ACTN2, ADCY1, ADCY3, ADRA1A, ADRA1B, ADRA2C, AP2M1, ARHGAP5, BCAR1, CALM2, CALM3, CD44, CDK5R1, EPHB1, F2, F2RL3, GNA13, GNA15, GNAI3, NFKBIA, PIK3CG, PRKACG
Column: pone.0260222.s004.xlsx-genesets_platelet_activating-Unnamed_10

Genes (22): ACTN3, ADCY2, ADCY4, ADRA1B, ADRA1D, AKT1, ARF1, ARHGAP6, CALM3, CALML3, CD47, CHN1, CRK, F2R, FYN, GNA14, GNAQ, GNAT3, HRAS, PIK3R1, PLCB1, PRKG1
Column: pone.0260222.s004.xlsx-genesets_platelet_activating-Unnamed_11

Genes (21): ADCY3, ADCY5, ADCY7, ADRA1D, AKAP13, APBB1IP, ARHGEF1, ARHGEF2, BCAR1, CALML5, CDH1, CREB1, CSK, F2RL3, GNA15, GNB1, ITGB1, LIMK1, PLCB1, PRKCA, RAF1
Column: pone.0260222.s004.xlsx-genesets_platelet_activating-Unnamed_12

Genes (22): ADCY4, ADCY6, ADCY8, AGT, ARHGEF1, ARHGEF11, BAD, BCAR1, BCR, CALML6, COL10A1, ELK1, FGA, GNA12, GNAQ, GNB2, LYN, MAP2K1, MAP3K1, PLCG1, PRKCB, RAP1A
Column: pone.0260222.s004.xlsx-genesets_platelet_activating-Unnamed_13

Genes (21): ADCY5, ADCY7, ADCY9, AGTR1, ARHGEF10, ARHGEF5, BTK, CAPN1, CDIPT, COL13A1, COL1A1, FGB, FOS, GNA13, GNB1, GNB3, MAPK1, MYL2, PRKCA, RAP1B, RELA
Column: pone.0260222.s004.xlsx-genesets_platelet_activating-Unnamed_14

Genes (20): ADCY6, ADCY8, ADORA2A, ANXA1, ARHGEF10L, BAIAP2, CAPNS1, CDS1, COL16A1, COL1A2, EEA1, FGG, GNAQ, GNB2, GNB4, MAPK3, NCF2, PRKCB, RAP1GAP, SELP
Column: pone.0260222.s004.xlsx-genesets_platelet_activating-Unnamed_15

Genes (20): ADCY7, ADCY9, ADORA2B, APP, ARHGEF11, CAPNS2, CDS2, COL18A1, CRK, DIAPH1, FN1, GNB3, GNB5, GSK3A, HRAS, MAP3K7, PAK1, PLA2G4A, RAP1GAP2, VAV1
Column: pone.0260222.s004.xlsx-genesets_platelet_activating-Unnamed_16

Genes (20): ADCY8, ADRA1A, ADRA2A, ARHGEF12, ARHGEF25, CALM1, CAV1, COL1A1, CSK, DGKA, GNB4, GNG10, GRB2, GSK3B, GSN, JUN, PDGFRA, PIK3CA, PLCB1, RAPGEF3
Column: pone.0260222.s004.xlsx-genesets_platelet_activating-Unnamed_17

Genes (20): ADCY9, ADRA1B, ADRA2B, ARHGEF15, AVP, CALM2, COL1A2, CRKL, DGKB, F2, GNB5, GNG11, ITGA2B, JAG1, LIMK1, MAP2K1, PIK3CA, PIK3CG, PRKCA, RAPGEF4
Column: pone.0260222.s004.xlsx-genesets_platelet_activating-Unnamed_18

Genes (20): ADORA1, ADRA1D, ADRA2C, ARHGEF16, AVPR1A, CALM3, COL23A1, CSK, DGKD, FGA, GNG10, GNG12, ITGB3, LYN, MAPK3, MYL2, PIK3CG, PIK3R1, PRKCB, RASGRP1
Column: pone.0260222.s004.xlsx-genesets_platelet_activating-Unnamed_19

Genes (19): ADORA3, ADRB1, ARHGEF17, AVPR1B, CAMK4, COL2A1, DGKE, FGB, FYN, GNAI1, GNG11, GNG13, NFATC1, OPHN1, PDPK1, PIK3R1, PLCB1, PTGS1, RASGRP2
Column: pone.0260222.s004.xlsx-genesets_platelet_activating-Unnamed_20

Genes (20): ADRA2A, ADRB2, ARHGEF18, BDKRB1, COL3A1, CREB1, DGKG, FGG, GNAI2, GNG12, GNG2, GRB2, NFATC2, PFKL, PFN1, PLD1, PPP1R12B, PTK2, RAF1, SIPA1
Column: pone.0260222.s004.xlsx-genesets_platelet_activating-Unnamed_21

Genes (20): ADRA2B, ADRB3, ARHGEF19, BDKRB2, COL4A1, DGKH, FN1, GNAI1, GNAI3, GNG13, GNG3, HRAS, NFATC3, PFKM, PIP5K1A, PPP1R12B, PRKCA, PTPN1, SYK, YWHAB
Column: pone.0260222.s004.xlsx-genesets_platelet_activating-Unnamed_22

Genes (20): ADRA2C, AGTR1, ARHGEF2, BRS3, COL4A2, DGKI, GNAI2, GNAS, GNG2, GNG4, GP1BA, ITGB1, NFATC4, PFKP, PIP5K1B, PRKCB, RAC1, RAP1A, TBXAS1, YWHAZ
Column: pone.0260222.s004.xlsx-genesets_platelet_activating-Unnamed_23

Genes (17): AGRN, ARHGEF26, ATP2A1, BTK, COL4A3, DGKQ, GNAI3, GNAT3, GNG3, GNG5, GP1BB, JUN, PLCG1, PPP1R12B, PTK2B, RALBP1, RAP1B
Column: pone.0260222.s004.xlsx-genesets_platelet_activating-Unnamed_24

Genes (17): AGT, ARHGEF3, ATP2A2, CASR, COL4A4, DGKZ, GNAO1, GNAZ, GNG4, GNG7, GP5, MAP2K1, PPP3CA, PRKCE, RAPGEF3, RHOA, RPS6KB1
Column: pone.0260222.s004.xlsx-genesets_platelet_activating-Unnamed_25

Genes (17): AGTR2, ARHGEF33, ATP2A3, CCK, COL4A5, GNAT1, GNB1, GNG5, GNG8, GP9, IMPA1, MAP2K2, PPP3CB, PRKCZ, RAPGEF4, ROCK1, TRIO
Column: pone.0260222.s004.xlsx-genesets_platelet_activating-Unnamed_26

Genes (17): AHCYL1, ARHGEF35, ATP2B1, CCKAR, COL4A6, GNAT2, GNB2, GNG7, GNGT1, GRB2, IMPA2, MAPK1, PPP3CC, RAB5A, RASGRP1, TLN1, VAV1
Column: pone.0260222.s004.xlsx-genesets_platelet_activating-Unnamed_27

Genes (17): AKR1B10, ARHGEF37, ATP2B2, CCKBR, COL5A1, GNAZ, GNB3, GNG8, GNGT2, INPP1, ITGA2B, MAPK3, PRKACB, RAC1, RASGRP2, VCL, WASF1
Column: pone.0260222.s004.xlsx-genesets_platelet_activating-Unnamed_28

Genes (16): AKR1C1, ARHGEF38, ATP2B3, CCL23, COL5A2, GNB4, GNGT1, GRK2, INPP4A, ITGB3, MAPK14, MAPK8, P2RY12, PRKACG, RPS6KB1, SHC1
Column: pone.0260222.s004.xlsx-genesets_platelet_activating-Unnamed_29

Genes (15): AKR1C3, ARHGEF39, ATP2B4, CHRM1, COL5A3, GNB5, GNGT2, INPP4B, ITPR2, MPL, P2RY1, PPP1R12B, PRKAR1A, SOS1, VAV2
Column: pone.0260222.s004.xlsx-genesets_platelet_activating-Unnamed_30

Genes (14): AKR1C4, ARHGEF4, AVPR1A, CHRM3, COL6A1, GNG10, INPP5A, ITPR3, PDPK1, PLA2G4A, PRKAR1B, RAF1, SRC, TBXA2R
Column: pone.0260222.s004.xlsx-genesets_platelet_activating-Unnamed_31

Genes (13): ANXA1, ARHGEF40, AVPR1B, CHRM5, COL6A2, GNG11, INPP5B, MAPK1, PRKAR2A, PTK2, RAP1A, SRC, SYK
Column: pone.0260222.s004.xlsx-genesets_platelet_activating-Unnamed_32

Genes (12): APLN, ARHGEF5, BDKRB1, COL6A3, CREB1, GNG12, INPP5D, PDE1A, PRKAR2B, PTPN1, RAPGEF1, TLN1
Column: pone.0260222.s004.xlsx-genesets_platelet_activating-Unnamed_33

Genes (12): APLNR, ARHGEF6, BDKRB2, COL6A5, CYSLTR1, GNG13, INPP5E, PDE1B, PRKCA, RAP1A, RHOA, VWF
Column: pone.0260222.s004.xlsx-genesets_platelet_activating-Unnamed_34

Genes (11): APOA1, ARHGEF7, BST1, COL6A6, CYSLTR2, GNG2, INPP5J, PLA2G4A, PRKCB, RAP1B, ROCK1
Column: pone.0260222.s004.xlsx-genesets_platelet_activating-Unnamed_35

Genes (11): APOA2, ARHGEF9, CACNA1A, COL7A1, DAGLA, GNG3, INPP5K, PLCB1, RAF1, RAPGEF3, SHC1
Column: pone.0260222.s004.xlsx-genesets_platelet_activating-Unnamed_36

Genes (11): APOA4, BTK, CACNA1B, COL8A1, DAGLB, GNG4, INPPL1, PLCB2, RAPGEF4, RPS6KA3, SOS1
Column: pone.0260222.s004.xlsx-genesets_platelet_activating-Unnamed_37

Genes (10): APOB, CACNA1C, COL8A2, DGKA, ECT2, GNG5, IPPK, PLCB3, RASGRP1, TLN1
Column: pone.0260222.s004.xlsx-genesets_platelet_activating-Unnamed_38

Genes (10): APOC2, CACNA1D, COL9A1, DGKB, FGD1, GNG7, ITPK1, PLCB4, RASGRP2, TNS1
Column: pone.0260222.s004.xlsx-genesets_platelet_activating-Unnamed_39

Genes (10): APOC3, CACNA1E, COL9A2, DGKD, FGD2, GNG8, ITPKA, PRKACA, SHC1, VCL
Column: pone.0260222.s004.xlsx-genesets_platelet_activating-Unnamed_40

Genes (10): APOE, CACNA1F, COL9A3, DGKE, FGD3, GNGT1, ITPKB, PRKACB, SOS1, ZYX
Column: pone.0260222.s004.xlsx-genesets_platelet_activating-Unnamed_41

Genes (9): APOM, CACNA1G, COMP, DGKG, FGD4, GNGT2, ITPR1, PRKACG, SRC
Column: pone.0260222.s004.xlsx-genesets_platelet_activating-Unnamed_42

Genes (9): APP, CACNA1H, DGKH, F11R, GNA12, ITPR2, PRKAR1A, PRKCA, SYK
Column: pone.0260222.s004.xlsx-genesets_platelet_activating-Unnamed_43

Genes (9): AWAT2, CACNA1I, DGKI, FBN1, GNA13, ITPR3, PRKAR1B, PRKCB, THPO
Column: pone.0260222.s004.xlsx-genesets_platelet_activating-Unnamed_44

Genes (9): BCO1, CACNA1S, DGKK, FGA, GNB1, OCRL, PRKAR2A, PRKCD, TLN1
Column: pone.0260222.s004.xlsx-genesets_platelet_activating-Unnamed_45

Genes (9): BCO2, CALM1, DGKQ, FGB, GNB2, PI4KA, PRKAR2B, PRKCE, VWF
Column: pone.0260222.s004.xlsx-genesets_platelet_activating-Unnamed_46

Genes (8): BDKRB1, CALM2, DGKZ, FGG, GNB3, PI4KB, PRKCA, PRKCG
Column: pone.0260222.s004.xlsx-genesets_platelet_activating-Unnamed_47

Genes (8): BDKRB2, CALM3, EDN1, FN1, GNB4, PIK3C2A, PRKCD, PRKCH
Column: pone.0260222.s004.xlsx-genesets_platelet_activating-Unnamed_48

Genes (8): C3, CALML3, EDN2, GNB5, HSPG2, PIK3C2B, PRKCG, PRKCQ
Column: pone.0260222.s004.xlsx-genesets_platelet_activating-Unnamed_49

Genes (7): C3AR1, CALML5, EDN3, GNG10, IBSP, PIK3C2G, RGS16
Column: pone.0260222.s004.xlsx-genesets_platelet_activating-Unnamed_50

Genes (7): C5, CALML6, EDNRA, GNG11, ICAM1, PIK3C3, RGS17
Column: pone.0260222.s004.xlsx-genesets_platelet_activating-Unnamed_51

Genes (7): C5AR1, CAMK2A, EDNRB, GNG12, ICAM2, PIK3CA, RGS19
Column: pone.0260222.s004.xlsx-genesets_platelet_activating-Unnamed_52

Genes (7): CALM1, CAMK2B, EGFR, GNG13, ICAM3, PIK3CB, RGS20
Column: pone.0260222.s004.xlsx-genesets_platelet_activating-Unnamed_53

Genes (7): CAMK2A, CAMK2D, F2, GNG2, ICAM4, PIK3CD, RGS4
Column: pone.0260222.s004.xlsx-genesets_platelet_activating-Unnamed_54

Genes (7): CAMK2B, CAMK2G, F2R, GNG3, ICAM5, PIK3CG, RGSL1
Column: pone.0260222.s004.xlsx-genesets_platelet_activating-Unnamed_55

Genes (6): CAMK2D, CAMK4, F2RL1, GNG4, ITGA1, PIK3R1
Column: pone.0260222.s004.xlsx-genesets_platelet_activating-Unnamed_56

Genes (6): CAMK2G, CCKAR, F2RL2, GNG5, ITGA10, PIK3R2
Column: pone.0260222.s004.xlsx-genesets_platelet_activating-Unnamed_57

Genes (6): CAMK4, CCKBR, F2RL3, GNG7, ITGA11, PIK3R3
Column: pone.0260222.s004.xlsx-genesets_platelet_activating-Unnamed_58

Genes (6): CAMKK1, CD38, FFAR1, GNG8, ITGA2, PIK3R5
Column: pone.0260222.s004.xlsx-genesets_platelet_activating-Unnamed_59

Genes (6): CAMKK2, CHP1, FFAR2, GNGT1, ITGA2B, PIKFYVE
Column: pone.0260222.s004.xlsx-genesets_platelet_activating-Unnamed_60

Genes (6): CAMKMT, CHP2, FFAR3, GNGT2, ITGA3, PIP4K2A
Column: pone.0260222.s004.xlsx-genesets_platelet_activating-Unnamed_61

Genes (6): CASR, CHRM1, FFAR4, ITGA4, ITSN1, PIP4K2B
Column: pone.0260222.s004.xlsx-genesets_platelet_activating-Unnamed_62

Genes (6): CCL1, CHRM2, FPR2, ITGA5, KALRN, PIP4K2C
Column: pone.0260222.s004.xlsx-genesets_platelet_activating-Unnamed_63

Genes (6): CCL13, CHRM3, GAST, ITGA6, MCF2, PIP5K1A
Column: pone.0260222.s004.xlsx-genesets_platelet_activating-Unnamed_64

Genes (6): CCL16, CHRM5, GCG, ITGA7, MCF2L, PIP5K1B
Column: pone.0260222.s004.xlsx-genesets_platelet_activating-Unnamed_65

Genes (6): CCL19, CHRNA7, GHRL, ITGA8, NET1, PIP5K1C
Column: pone.0260222.s004.xlsx-genesets_platelet_activating-Unnamed_66

Genes (6): CCL20, CYSLTR1, GHSR, ITGA9, NGEF, PLCB1
Column: pone.0260222.s004.xlsx-genesets_platelet_activating-Unnamed_67

Genes (6): CCL21, CYSLTR2, GNA11, ITGAD, OBSCN, PLCB2
Column: pone.0260222.s004.xlsx-genesets_platelet_activating-Unnamed_68

Genes (6): CCL23, DRD1, GNA14, ITGAE, PLCB3, PLEKHG2
Column: pone.0260222.s004.xlsx-genesets_platelet_activating-Unnamed_69

Genes (6): CCL25, DRD5, GNA15, ITGAL, PLCB4, PLEKHG5
Column: pone.0260222.s004.xlsx-genesets_platelet_activating-Unnamed_70

Genes (6): CCL27, EDNRA, GNAQ, ITGAM, PLCD1, PLXNB1
Column: pone.0260222.s004.xlsx-genesets_platelet_activating-Unnamed_71

Genes (6): CCL28, EDNRB, GNB1, ITGAV, PLCD3, PREX1
Column: pone.0260222.s004.xlsx-genesets_platelet_activating-Unnamed_72

Genes (6): CCL4, EGFR, GNB2, ITGAX, PLCD4, RASGRF2
Column: pone.0260222.s004.xlsx-genesets_platelet_activating-Unnamed_73

Genes (6): CCL4L2, ERBB2, GNB3, ITGB1, PLCE1, RHOA
Column: pone.0260222.s004.xlsx-genesets_platelet_activating-Unnamed_74

Genes (6): CCL5, ERBB3, GNB4, ITGB2, PLCG1, RHOB
Column: pone.0260222.s004.xlsx-genesets_platelet_activating-Unnamed_75

Genes (6): CCR1, ERBB4, GNB5, ITGB3, PLCG2, RHOC
Column: pone.0260222.s004.xlsx-genesets_platelet_activating-Unnamed_76

Genes (6): CCR10, F2R, GNG10, ITGB5, PLCZ1, ROCK1
Column: pone.0260222.s004.xlsx-genesets_platelet_activating-Unnamed_77

Genes (6): CCR2, GNA11, GNG11, ITGB6, PRKCA, ROCK2
Column: pone.0260222.s004.xlsx-genesets_platelet_activating-Unnamed_78

Genes (6): CCR3, GNA14, GNG12, ITGB7, PRKCB, SOS1
Column: pone.0260222.s004.xlsx-genesets_platelet_activating-Unnamed_79

Genes (6): CCR4, GNA15, GNG13, ITGB8, PRKCG, SOS2
Column: pone.0260222.s004.xlsx-genesets_platelet_activating-Unnamed_80

Genes (6): CCR5, GNAL, GNG2, JAM2, PTEN, TBXA2R
Column: pone.0260222.s004.xlsx-genesets_platelet_activating-Unnamed_81

Genes (6): CCR6, GNAQ, GNG3, JAM3, SYNJ1, TIAM1
Column: pone.0260222.s004.xlsx-genesets_platelet_activating-Unnamed_82

Genes (6): CCR7, GNAS, GNG4, KDR, SYNJ2, TIAM2
Column: pone.0260222.s004.xlsx-genesets_platelet_activating-Unnamed_83

Genes (5): CCR8, GNG5, GRIN1, LUM, TRIO
Column: pone.0260222.s004.xlsx-genesets_platelet_activating-Unnamed_84

Genes (5): CCR9, GNG7, GRIN2A, MADCAM1, VAV1
Column: pone.0260222.s004.xlsx-genesets_platelet_activating-Unnamed_85

Genes (5): CDK5, GNG8, GRIN2C, PECAM1, VAV2
Column: pone.0260222.s004.xlsx-genesets_platelet_activating-Unnamed_86

Genes (5): CHRM2, GNGT1, GRIN2D, SPP1, VAV3
Column: pone.0260222.s004.xlsx-genesets_platelet_activating-Unnamed_87

Genes (5): GNAL, GNAS, GNG13, JUN, NOS1
Column: pone.0260222.s004.xlsx-genesets_platelet_inhibition-Unnamed_17

Genes (548): AARS1, ABCG2, ACADVL, ACHE, ACO2, ACP5, ACSM3, ACVR2A, ADGRE1, ADIPOR1, AEN, AGL, AGPAT3, AHSP, AKT1S1, ALAD, ALAS2, ALKBH5, AMD1, ANAPC16, ANK1, ANKDD1B, ANKRD9, ANXA5, AP2A1, AP3D1, APCDD1, APEH, ARG1, ARHGEF2, ARHGEF37, ARL4A, ARMC3, ARRB2, ARRDC2, ASNSD1, ATF5, ATG14, ATG2A, ATG4D, ATG9A, ATMIN, ATOX1, ATP13A4, ATP1B1, ATP1B2, ATP5F1B, ATP5F1D, ATXN2L, B4GALT3, B4GALT5, BAG1, BANK1, BCL2L13, BCL6, BIRC2, BLCAP, BLVRB, BRD4, BRPF3, BSG, C19orf53, C5orf22, C6orf120, C9orf78, CA1, CALR, CAMK1D, CAPN5, CAPRIN2, CARHSP1, CARM1, CASC3, CASTOR2, CAT, CBFA2T3, CCDC117, CCDC124, CCDC69, CCNI, CD59, CD96, CDC34, CDH1, CDHR1, CDIPT, CDKN1B, CDR2, CEBPG, CERS6, CFAP161, CHID1, CHP1, CHPT1, CISD2, CIZ1, CKB, CLIC2, CLN6, CLPTM1, CLPX, CMBL, CMPK2, CNBP, CNPPD1, COG6, COL4A2, COL6A3, COMT, CPOX, CREBBP, CRELD1, CRTC2, CST7, CSTB, CTDNEP1, CTSW, CTSZ, CXXC4, CYB5A, CYBRD1, CYSTM1, DAPP1, DCAF11, DCAF8, DDAH1, DEDD2, DENND1A, DGCR8, DHX40, DIP2A, DMTN, DNAJA1, DNAJB1, DNAJB12, DPM2, DPY19L2, DRAM2, DUS1L, DYRK3, DYSF, ECH1, ECM1, ECSIT, EED, EEF2, EFNB2, EHBP1L1, EIF2S1, EIF3K, EIF4G1, EIF5A, ELL2, ELOB, ELOVL6, ENKUR, EPN1, ERFE, ERGIC3, ERMAP, ETF1, EXOC6B, FAM117A, FAM120AOS, FAM234A, FAM3A, FAU, FBXO7, FBXW4, FCGR2A, FDFT1, FHDC1, FIS1, FKBP4, FKBP5, FKBP8, FNTB, FOXO3, FOXO3B, FRMD4A, FSTL4, FTL, FURIN, FXR2, FZD5, FZR1, GARS1, GCNT2, GDPD5, GFOD2, GHITM, GID8, GLRX5, GNB2, GNS, GPAA1, GPI, GPR146, GRHL1, GRINA, GUK1, GYPC, H1-2, H2AC20, HAGH, HBD, HBE1, HBM, HBQ1, HBS1L, HDAC9, HDLBP, HECA, HEPACAM2, HES6, HGD, HMBS, HMGA1, HMGN4, HPS1, HPSE, HSBP1L1, HSD17B3, HSF1, HSP90AB1, HSPH1, HTR2A, IARS1, IFIT1B, IFITM2, IFITM3, IFRD2, IGFBP2, IL7R, ILF3, IMPDH1, INPP5K, INSYN2A, INTS1, IQSEC1, IRF2BP2, IRF3, JTB, JUND, KANK2, KCNH2, KHNYN, KIAA0930, KITLG, KLF1, KLF10, KLF9, KLHDC2, KLHDC8B, KLHL21, LAPTM5, LARP1, LGALS3BP, LHFPL6, LHPP, LNX2, LONP1, LPAR4, LPIN2, LRP10, LRRC8A, LSM10, LYPLAL1, LYZ, MAF1, MAFK, MAGED1, MAGOHB, MAMLD1, MAP2K2, MAP2K3, MAP2K7, MAP3K20, MAP3K7CL, MARCHF3, MARK3, MAST3, MBTPS1, MCF2L2, MCOLN1, MEGF9, METTL9, MICAL2, MIIP, MITD1, MKNK2, MLC1, MLF2, MLH3, MOSPD1, MT2A, MTCH1, MXD4, MXI1, MYBL2, MYEOV, MYLIP, MYO1D, NAA30, NARF, NATD1, NCSTN, NDST3, NECAB3, NEDD4L, NFIX, NGRN, NINJ1, NINJ2, NPIPB5, NPRL3, NR4A3, NUCB1, NUDT4, NUP88, OAT, OAZ2, OSBP2, P2RY10, P4HB, PA2G4, PAIP1, PAPSS2, PARD3B, PCBP2, PCCA, PCDH1, PCK2, PCM1, PCSK1N, PDGFRA, PDZD8, PER1, PHACTR3, PHLPP2, PI4K2A, PIGC, PIGQ, PIK3IP1, PIM1, PIM2, PINK1, PLCL1, PLCL2, PLD3, PLEK2, PLEKHM2, PNPLA2, PNPLA6, PNRC1, POLDIP2, POLR1D, POLR3E, PPP1CB, PPP1R9B, PPP2R5B, PRDM5, PSMB7, PSMD3, PSMD4, PSMD8, PSME4, PSMF1, PTK2B, RAB2B, RAB30, RAC2, RAD23A, RALBP1, RALGDS, RANBP10, RANGAP1, RAP1GAP, RARG, RB1CC1, RBM38, RBMXL1, RETREG2, REXO2, RFFL, RFNG, RGS3, RHAG, RHOU, RIC8B, RNF10, RNF126, RNF139, RNF145, RNF187, RNF213, RNPS1, ROGDI, RPL11, RPL12, RPL13, RPL13A, RPL18, RPL18A, RPL19, RPL21, RPL24, RPL27, RPL28, RPL30, RPL32, RPL35, RPL36, RPL38, RPL39, RPL8, RPLP0, RPLP1, RPLP2, RPS11, RPS12, RPS13, RPS14, RPS15, RPS16, RPS19, RPS2, RPS5, RPS8, RRP12, RXRA, S100A10, SACK1D, SARS1, SBF1, SCFD2, SCYL1, SEC62, SEL1L3, SELPLG, SEMA7A, SH2D1A, SH3GL1, SH3GLB2, SHARPIN, SIAH2, SIDT2, SIK3, SLC12A2, SLC16A1, SLC1A5, SLC22A17, SLC22A4, SLC25A37, SLC25A39, SLC25A42, SLC2A1, SLC38A2, SLC38A5, SLC43A1, SLC48A1, SLC66A2, SLC6A9, SLC7A1, SLC7A5, SMAP2, SMIM1, SMIM24, SND1, SNTB1, SOD1, SPTB, SRGAP2, SRRD, SSNA1, ST13, ST6GAL2, STARD8, STK11, STK17B, STOML2, STX2, STX5, SUMF2, TADA2B, TARS1, TBC1D22B, TBL1X, TCEANC, TCF3, TERF2IP, TFE3, TFR2, TFRC, TGM2, TM7SF2, TMED10, TMEM245, TMEM63B, TMEM70, TMT1A, TNIP1, TNK2, TOPORS, TOR1AIP2, TP53TG3, TPT1, TSC1, TSPO, TUBGCP2, UBA52, UBAC1, UBALD1, UBE2M, UBFD1, UBL7, UBXN6, ULK1, UROS, USP7, UTRN, VPS11, VPS51, VWA8, WASF2, WDR45, WFDC1, WIPI2, WNK1, WWC3, XPOT, YARS1, YBX1, YBX3, YPEL3, ZBTB44, ZER1, ZFAND1, ZFY, ZNF217, ZNF347, ZNF592, ZNF598, ZNF609, ZNF639, ZNF746, ZNF777, ZRANB1
Column: pone.0260222.s005.xlsx-differentially_exp_transcripts-Ensembl_ID
Caption: samples and a median normalised count of ≥ 10 (Fig 3A and 3B and **S2 Table**)  Results from DeSeq2 including normalised counts for individual samples.Sheet ‘all transcripts’ depicts DeSeq2 results and normalised counts for all annotated transcripts. Sheet ‘differentially exp transcripts’ depicts DeSeq2 results and normalised counts for transcripts with adjusted p value < 0.05 and FC > 1.5.(XLSX)  Click here for additional data file

Genes (549): AARS1, ABCG2, ACADVL, ACHE, ACO2, ACP5, ACSM3, ACVR2A, ADGRE1, ADIPOR1, AEN, AGL, AGPAT3, AHSP, AKT1S1, ALAD, ALAS2, ALKBH5, AMD1, ANAPC16, ANK1, ANKDD1B, ANKRD9, ANXA5, AP2A1, AP3D1, APCDD1, APEH, ARG1, ARHGEF2, ARHGEF37, ARL4A, ARMC3, ARRB2, ARRDC2, ASNSD1, ATF5, ATG14, ATG2A, ATG4D, ATG9A, ATMIN, ATOX1, ATP13A4, ATP1B1, ATP1B2, ATP5F1B, ATP5F1D, ATXN2L, B4GALT3, B4GALT5, BAG1, BANK1, BCL2L13, BCL6, BIRC2, BLCAP, BLVRB, BRD4, BRPF3, BSG, C19orf53, C5orf22, C6orf120, C9orf78, CA1, CALR, CAMK1D, CAPN5, CAPRIN2, CARHSP1, CARM1, CASC3, CASTOR2, CAT, CBFA2T3, CCDC117, CCDC124, CCDC69, CCDC7, CCNI, CD59, CD96, CDC34, CDH1, CDHR1, CDIPT, CDKN1B, CDR2, CEBPG, CERS6, CFAP161, CHID1, CHP1, CHPT1, CISD2, CIZ1, CKB, CLIC2, CLN6, CLPTM1, CLPX, CMBL, CMPK2, CNBP, CNPPD1, COG6, COL4A2, COL6A3, COMT, CPOX, CREBBP, CRELD1, CRTC2, CST7, CSTB, CTDNEP1, CTSW, CTSZ, CXXC4, CYB5A, CYBRD1, CYSTM1, DAPP1, DCAF11, DCAF8, DDAH1, DEDD2, DENND1A, DGCR8, DHX40, DIP2A, DMTN, DNAJA1, DNAJB1, DNAJB12, DPM2, DPY19L2, DRAM2, DUS1L, DYRK3, DYSF, ECH1, ECM1, ECSIT, EED, EEF2, EFNB2, EHBP1L1, EIF2S1, EIF3K, EIF4G1, EIF5A, ELL2, ELOB, ELOVL6, ENKUR, EPN1, ERFE, ERGIC3, ERMAP, ETF1, EXOC6B, FAM117A, FAM120AOS, FAM234A, FAM3A, FAU, FBXO7, FBXW4, FCGR2A, FDFT1, FHDC1, FIS1, FKBP4, FKBP5, FKBP8, FNTB, FOXO3, FOXO3B, FRMD4A, FSTL4, FTL, FURIN, FXR2, FZD5, FZR1, GCNT2, GDPD5, GFOD2, GHITM, GID8, GLRX5, GNB2, GNS, GPAA1, GPI, GPR146, GRHL1, GRINA, GUK1, GYPC, H1-2, H2AC20, HAGH, HBD, HBE1, HBM, HBQ1, HBS1L, HDAC9, HDLBP, HECA, HEPACAM2, HES6, HGD, HMBS, HMGA1, HMGN4, HPS1, HPSE, HSBP1L1, HSD17B3, HSF1, HSP90AB1, HSPH1, HTR2A, IARS1, IFIT1B, IFITM2, IFITM3, IFRD2, IGFBP2, IL7R, ILF3, IMPDH1, INPP5K, INSYN2A, INTS1, IQSEC1, IRF2BP2, IRF3, JTB, JUND, KANK2, KCNH2, KHNYN, KIAA0930, KITLG, KLF1, KLF10, KLF9, KLHDC2, KLHDC8B, KLHL21, LAPTM5, LARP1, LGALS3BP, LHFPL6, LHPP, LNX2, LONP1, LPAR4, LPIN2, LRP10, LRRC8A, LSM10, LYPLAL1, LYZ, MAF1, MAFK, MAGED1, MAGOHB, MAMLD1, MAP2K2, MAP2K3, MAP2K7, MAP3K20, MAP3K7CL, MARCHF3, MARK3, MAST3, MBTPS1, MCF2L2, MCOLN1, MEGF9, METTL9, MICAL2, MIIP, MITD1, MKNK2, MLC1, MLF2, MLH3, MOSPD1, MT2A, MTCH1, MXD4, MXI1, MYBL2, MYEOV, MYLIP, MYO1D, NAA30, NARF, NATD1, NCSTN, NDST3, NECAB3, NEDD4L, NFIX, NGRN, NINJ1, NINJ2, NPIPB5, NPRL3, NR4A3, NUCB1, NUDT4, NUP88, OAT, OAZ2, OSBP2, P2RY10, P4HB, PA2G4, PAIP1, PAPSS2, PARD3B, PCBP2, PCCA, PCDH1, PCK2, PCM1, PCSK1N, PDGFRA, PDZD8, PER1, PHACTR3, PHLPP2, PI4K2A, PIGC, PIGQ, PIK3IP1, PIM1, PIM2, PINK1, PLCL1, PLCL2, PLD3, PLEK2, PLEKHM2, PNPLA2, PNPLA6, PNRC1, POLDIP2, POLR1D, POLR3E, PPP1CB, PPP1R9B, PPP2R5B, PRDM5, PRSS50, PSMB7, PSMD3, PSMD4, PSMD8, PSME4, PSMF1, PTK2B, RAB2B, RAB30, RAC2, RAD23A, RALBP1, RALGDS, RANBP10, RANGAP1, RAP1GAP, RARG, RB1CC1, RBM38, RBMXL1, RETREG2, REXO2, RFFL, RFNG, RGS3, RHAG, RHOU, RIC8B, RNF10, RNF126, RNF139, RNF145, RNF187, RNF213, RNPS1, ROGDI, RPL11, RPL12, RPL13, RPL13A, RPL18, RPL18A, RPL19, RPL21, RPL24, RPL27, RPL28, RPL30, RPL32, RPL35, RPL36, RPL38, RPL39, RPL8, RPLP0, RPLP1, RPLP2, RPS11, RPS12, RPS13, RPS14, RPS15, RPS16, RPS19, RPS2, RPS5, RPS8, RRP12, RXRA, S100A10, SACK1D, SBF1, SCFD2, SCYL1, SEC62, SEL1L3, SELPLG, SEMA7A, SH2D1A, SH3GL1, SH3GLB2, SHARPIN, SIAH2, SIDT2, SIK3, SLC12A2, SLC16A1, SLC1A5, SLC22A17, SLC22A4, SLC25A37, SLC25A39, SLC25A42, SLC2A1, SLC38A2, SLC38A5, SLC43A1, SLC48A1, SLC66A2, SLC6A9, SLC7A1, SLC7A5, SMAP2, SMIM1, SMIM24, SND1, SNTB1, SOD1, SPTB, SRGAP2, SRRD, SSNA1, ST13, ST6GAL2, STARD8, STK11, STK17B, STOML2, STX2, STX5, SUMF2, TADA2B, TARS1, TBC1D22B, TBL1X, TCEANC, TCF3, TERF2IP, TFE3, TFR2, TFRC, TGM2, TM7SF2, TMED10, TMEM245, TMEM63B, TMEM70, TMT1A, TNIP1, TNK2, TOPORS, TOR1AIP2, TP53TG3, TPT1, TSC1, TSPO, TUBGCP2, UBA52, UBAC1, UBALD1, UBE2M, UBFD1, UBL7, UBXN6, ULK1, UROS, USP7, UTRN, VPS11, VPS51, VWA8, WASF2, WDR45, WFDC1, WIPI2, WNK1, WWC3, XPOT, YARS1, YBX1, YBX3, YPEL3, ZBTB44, ZER1, ZFAND1, ZFY, ZNF117, ZNF217, ZNF347, ZNF592, ZNF598, ZNF609, ZNF639, ZNF746, ZNF777, ZRANB1
Column: pone.0260222.s005.xlsx-differentially_exp_transcripts-Gene_name

Paper: PMC8794123
